Paper: PMC9162356
Gene lists read by software from the paper's tables and supplementary files (Rummagene). Names were converted to human gene symbols, whatever the organism studied; row order is not kept.

Column: pgen.1010162.s002.xlsx-Table_M_STRING_interaction-Table_M_Interaction_network_results_analysis_performed_with_STRING
Caption: number of samples used for each trait can be found in Table A in **S1 Table**  Supplementary tables.Table A: Number of samples used for the GWAS for each trait. The questionnaire column indicates from which questionnaire the item was taken. Proportion of sample indicates the proportion of samples used compared to the number of people who participated in the UK biobank at baseline (501,520). Table B: Description of the phenotypes: the table reports the description and coding of the phenotypes used for the GWAS analyisis. Phenotype, name of the phenotype; Question, question asked in the tochscreen questionnaire; Answer—Converted to, coding of the phenotype; Covariates, covariates used for the analysis, standard = age+sex; Transformation, transformation applied for normalising the trait. Table C: Significant loci per trait and type. Table D. Summary statistics of top SNP per trait per locus. Locus N, genomic locus number. Chr, chromosome; Start, starting position of the locus; End ending position of the locus; rsid, per trait top SNP in the locus; a1 a0 Effect allele, Other allele; N number of samples; Beta effect of the coded allele; SE Standard error of the uncorrected effect; p p-value of the initial association; Corr.Beta, effect of a1 after the GW mediation correction procedure;Corr.SE Standard error of the corrected effect; Corr.p p-value of the corrected association; CUR corrected to raw ratio; Gene prioritised genes, if the top-SNP was between genes and the closet one was chosen, the distance from the gene was indicated; type category of the association based on the CRR values. Table E. Replication results. The table reports the replication results for the traits/SNP for which replication was availble. Locus.N locus number; rsid SNP use for replication; a0 a1, Other allele effect allele; Beta effect of the effect allele in the discovery cohort; p p-value in the discovery cohort; n number of samples used in the discovery cohort; rep_effect effect of the a1 allele in the replication cohorts; rep_p p-value in the replication cohorts; N_rep, number of samples used for replication. Table F. a: GWAS used for the Multivariate MR analysis and GW mediation analysis. Name, name of the trait; Consortium, consortium that performae the GWAS; Reference link to paper describing the GWAS; Download; source of the summary statistics. b: GWAS used for the Multivariate MR analysis and GW mediation analysis. Name, name of the trait; Consortium, consortium that performae the GWAS; Reference link to paper describing the GWAS; Download; source of the summary statistics. Table G: Full results of univariate MR. Outcome, outcome trait; Exposure, exposure trait. Method used for the MR analysis; nsnp, number of SNPs used for th IV; b effect of the exposure on the outcome; se standard error of the effect; pval, p-value; results_adjusted, Multiple test corrected pvalues. Table H: Multivariable MR results: for each food trait (otucome column) the best model used for the pr [...]
Genes (96): GATAD2B, NSF, MDGA1, MAT2B, FOXP1, CPNE8, PGBD1, CDH20, NCKAP5L, USP34, CNOT4, ASB3, CDH13, EXOC4, PEX13, LEPR, ARPP21, USP47, DARS1, TENM2, PBX3, MRPL11, MGMT, HMGB1, LINGO1, NKAIN2, CACNA2D2, OLFM1, GPC5, NCOA1, KDM4C, CCDC171, HBP1, RBFOX1, CRHR1, H2BC5, FHIT, HAT1, PIK3IP1, NTRK2, KHDRBS2, ABCB9, NEGR1, HOMER2, PHF5A, MMAB, BRINP3, RARB, DIAPH3, CADM2, NFAT5, PSMD7, DPP6, NRXN1, ANKK1, MAGI2, OLIG2, FGF21, TAS2R38, DRD2, RASIP1, BPTF, DPYD, DNAJC1, TBX20, CDH11, MSRA, AHR, NRXN3, ARID2, MCM6, CYP2A6, LRRC4, IPO7, OLFM4, LRRTM4, LRPPRC, IPO5, IRS1, SRRM3, TBL1XR1, NMS, COG5, EGR2, QPCTL, PRKAR2B, ISL1, CYP1A1, MEF2C, ACO2, DAGLA, AUTS2, PTBP3, FAM186B, CARMIL1, RGS17

Column: pgen.1010162.s002.xlsx-Table_M_STRING_interaction-Unnamed_1
Genes (105): SYT4, H2BC5, RIMS4, RARB, SRRM3, ISL1, UPB1, MCM6, IRS1, MEF2C, TAS2R42, SATB1, NSF, ZSCAN12, CYP2A6, PLA2G4A, ZCCHC2, TBX20, NRXN1, USP34, NMUR2, TMEM161B, TBX6, FMNL3, USP47, MDH2, NRXN3, GBE1, CRHR1, ZFP64, DRD2, LRRTM4, KIF24, TENM2, NR4A2, GATAD2B, LEPR, SLC39A8, KDM4C, PTBP3, VRK2, PGBD1, PSMD7, DPYD, CDH13, SIX3, MAGI2, FHIT, RASIP1, PCDH9, RGS7, PRIM2, SLC17A3, CNOT4, RNF185, MGMT, NEGR1, PITPNM2, BPTF, PTGR3, RANBP17, NCKAP5L, OLFM1, EXOC4, MCHR1, POR, CDH20, NTRK2, SDCCAG8, CADM2, PRKAR2B, CYP1A1, UBR3, SEMA6D, UBE3B, HBP1, IPO7, NUDT2, TAS2R38, MRPL11, ZBTB20, TSPAN5, RSRC1, STAP2, XPO1, RASSF1, SOX6, TMEM182, TCF4, MVK, ZNF521, RBFOX1, THSD7B, QPCTL, CHCHD3, NCOA1, TBL1XR1, PEBP4, NKAIN2, PCMTD2, OLIG2, KLB, RYR2, MLLT10, SPATS2L

Column: pgen.1010162.s002.xlsx-Table_N_Community_membership-Table_N_Comunity_membership_of_the_genes_in_the_STRING_interaction_network
Genes (142): SLC17A3, FMNL3, CYP2A6, DARS1, FGF21, CNOT4, PRIM2, SLC39A8, MAT2B, SOX6, MGMT, ZCCHC2, ARPP21, GBE1, NCOA1, ARID2, FOXP1, ZNF521, PEX13, RBFOX1, VRK2, TBL1XR1, ISL1, OLFM4, OLFM1, GPC5, HMGB1, SRRM3, CCDC171, CHCHD3, EXOC4, AUTS2, SATB1, MLLT10, ZBTB20, IRS1, ASB3, MEF2C, EGR2, KDM4C, TBX6, RNF185, MCHR1, HAT1, SYT4, PHF5A, RSRC1, NTRK2, NR4A2, QPCTL, ACO2, MDGA1, AHR, XPO1, CADM2, STAP2, UBE3B, ZSCAN12, PTGR3, PEBP4, CDH20, CYP1A1, KIF24, TMEM182, PIK3IP1, IPO5, RANBP17, DPYD, MRPL11, UPB1, PGBD1, PSMD7, PTBP3, USP34, NCKAP5L, LEPR, CACNA2D2, RASSF1, MAGI2, CRHR1, KHDRBS2, RGS17, TAS2R42, FAM186B, NRXN1, MCM6, SIX3, NKAIN2, NRXN3, NEGR1, CPNE8, USP47, SPATS2L, PRKAR2B, TENM2, RASIP1, HOMER2, GATAD2B, IPO7, LRPPRC, RARB, FHIT, THSD7B, COG5, RIMS4, RGS7, MDH2, CDH11, RYR2, LRRTM4, CARMIL1, POR, DPP6, SDCCAG8, NUDT2, TCF4, ANKK1, PCDH9, LINGO1, TMEM161B, DIAPH3, NFAT5, BPTF, DAGLA, SEMA6D, H2BC5, ZFP64, PBX3, CDH13, PCMTD2, TAS2R38, HBP1, OLIG2, TBX20, NSF, DRD2, DNAJC1, KLB, TSPAN5, UBR3, MSRA, LRRC4
